Paper: PMC6001411 (part 1 of 2)
Source: Rummagene, which extracts columns of genes from supplementary tables. Genes are given as human symbols even where the study used another organism, and not in the table's order.

Column: ijmsv15p0703.nxml--Host_Gene_Name
Caption: 2D and 2E, and the top 20 differentially expressed circRNAs are shown in Table **1**  Top 20 Over- and under- expressed circRNAs derived from VSD groupMAPKBP1IP6K2RBM4ZDHHC4KIF2ADMXL2ZBTB16SMARCC1ARHGDIBCLMPLOC401320ABCC4FAM98AFBXO24ITGB6CHSY1MYO10PHTF1VAT1LVAT1FAM53BSLC8A1CNOT1ZNF652ATP5SLDDX17RYR2NFATC3ENOSF1LARP4ANKFY1DSTCHST15TMEM241YWHAEMAP4UBQLN1EDEM2LOC493754
Genes (37): ABCC4, ANKFY1, ARHGDIB, CHST15, CHSY1, CLMP, CNOT1, DDX17, DMAC2, DMXL2, DST, EDEM2, ENOSF1, FAM53B, FBXO24, IP6K2, ITGB6, KIF2A, LARP4, MAP4, MAPKBP1, MYO10, NFATC3, PHTF1, RBM4, RYR2, SLC35D4, SLC8A1, SMARCC1, TSLIG3A, UBQLN1, VAT1, VAT1L, YWHAE, ZBTB16, ZDHHC4, ZNF652

Column: ijmsv15p0703s1.xlsx-up-regulated-Unnamed_7
Caption: Supplementary table S1  Click here for additional data file
Genes (2274): A2ML1, AAAS, AACS, AAR2, AARS1, ABCA10, ABCA3, ABCA5, ABCB10, ABCB6, ABCC1, ABCC10, ABCC2, ABCC3, ABCC4, ABCD4, ABHD12, ABHD14A, ABHD17B, ABHD2, ABHD3, ABHD6, ABR, ACACA, ACAD10, ACIN1, ACLY, ACOT7, ACOXL, ACP6, ACSS1, ACSS2, ACSS3, ACTG2, ACTR1B, ACTR3B, ACTR8, ACVR1, ACVR1B, ACVR2B, ACVRL1, ADAM22, ADAM28, ADAM8, ADAMTS14, ADAMTS19, ADAMTS6, ADAMTS7, ADAMTSL5, ADAT1, ADCY2, ADCY7, ADCY9, ADGRA3, ADGRG2, ADGRV1, ADK, AFF2, AFF3, AFG2B, AFMID, AGAP1, AGO1, AGO2, AGPAT3, AGPAT4, AHCTF1, AHCYL2, AHI1, AHNAK2, AHRR, AIMP1, AJAP1, AKR7A2, ALDH1A2, ALDH1L1, ALDH7A1, ALDH8A1, ALG1, ALG1L2, ALG8, AMBRA1, AMFR, AMOTL1, ANAPC7, ANK1, ANKAR, ANKDD1A, ANKLE2, ANKRA2, ANKRD11, ANKRD13A, ANKRD13C, ANKRD27, ANKRD28, ANKRD44, ANKRD52, ANKRD7, ANKS1B, ANKS3, ANO10, ANO4, ANO5, ANO6, ANP32E, ANTXR2, ANXA2, ANXA4, ANXA8, AOPEP, AP1B1, AP1M2, AP1S3, AP2A2, AP2B1, AP2S1, AP3B1, AP3S1, AP4B1, AP4M1, APBA2, APBB1IP, APBB2, APEH, APOOL, ARAP1, ARAP2, ARF3, ARFIP1, ARHGAP1, ARHGAP10, ARHGAP17, ARHGAP40, ARHGDIB, ARHGEF10, ARHGEF10L, ARHGEF18, ARHGEF2, ARHGEF28, ARHGEF4, ARHGEF9, ARID1B, ARID3B, ARID4A, ARL3, ARMC8, ARMC9, ARPC1B, ARPC2, ARPC4, ARPP21, ARSG, ARVCF, AS3MT, ASAP1, ASAP2, ASB3, ASL, ASPHD1, ASPSCR1, ASRGL1, ASTN2, ASXL1, ATAD2, ATAD2B, ATAD5, ATF1, ATF6, ATG4B, ATG5, ATG7, ATIC, ATL2, ATM, ATOX1, ATP10A, ATP11C, ATP13A1, ATP1B3, ATP23, ATP2A1, ATP5MC1, ATP6V0B, ATP6V0D1, ATP6V1A, ATP6V1C1, ATP8A2, ATP9A, ATRNL1, ATXN10, AURKA, AURKB, AXIN1, AXIN2, AXL, B2M, BABAM2, BACE2, BACH1, BACH2, BANP, BATF2, BAZ1B, BBS7, BCAP31, BCAS3, BCAT1, BCAT2, BCKDHA, BCL9L, BCLAF1, BEND6, BFAR, BICD2, BICRAL, BLCAP, BLNK, BLTP2, BLTP3A, BMAL2, BMP1, BMPR1B, BMPR2, BNC2, BNIP3L, BOC, BOLA2, BOP1, BRAP, BRCA1, BRD4, BRD9, BRIP1, BRSK1, BSCL2, BTN2A2, BUB1, BUD13, BUD23, C12orf75, C13orf42, C16orf95, C19orf18, C1orf122, C1orf50, C1orf54, C21orf58, C2CD2, C3orf52, C6orf136, C8orf76, C9orf85, CA13, CABIN1, CABLES1, CABYR, CACHD1, CACNA1A, CACNA1B, CACNA1E, CACNA2D3, CACNG7, CACTIN, CAD, CADM4, CALR, CAMK1, CAMTA1, CAND1, CAP1, CAPG, CAPN10, CAPN15, CARM1, CARMIL1, CASC3, CASTOR2, CAT, CATSPERD, CATSPERE, CAVIN1, CBFA2T2, CBFB, CBLB, CC2D1A, CCDC125, CCDC134, CCDC138, CCDC146, CCDC149, CCDC40, CCDC91, CCHCR1, CCNB1, CCNC, CCND1, CCND3, CCNF, CCNYL1, CCSER1, CCT3, CCT5, CCT6A, CCT6B, CCT8, CD226, CD300LB, CD320, CD37, CD40, CD44, CD52, CD53, CD74, CDC123, CDC14B, CDC25A, CDC27, CDC37, CDC42BPA, CDC45, CDC50A, CDCA5, CDCA8, CDH13, CDH23, CDHR3, CDHR5, CDK3, CDK7, CDKN1B, CDR2, CDS2, CELF1, CEP104, CEP112, CEP128, CEP135, CEP250, CEP44, CEP72, CEP78, CEP95, CEP97, CERS5, CES2, CETN2, CFAP161, CFAP20DC, CFAP251, CFAP54, CFAP70, CFD, CHAF1B, CHCHD10, CHCHD2, CHD1L, CHD3, CHEK2, CHFR, CHMP1A, CHMP4A, CHPT1, CHRNA5, CHSY1, CIART, CIB2, CINP, CIT, CLASP1, CLASP2, CLCN7, CLEC17A, CLIP2, CLMP, CLN6, CLNS1A, CLSPN, CLTCL1, CLVS1, CMPK1, CMSS1, CMTM3, CMTM4, CMTM7, CNDP2, CNIH3, CNIH4, CNN2, CNOT9, CNP, CNPY3, CNTLN, COA3, COA8, COCH, COG3, COG4, COG5, COL16A1, COL17A1, COL1A2, COL25A1, COL26A1, COL4A1, COL6A1, COL8A1, COMMD7, COMT, COP1, COPB2, COPZ2, COQ4, COQ6, COQ8B, CORO2A, CORO2B, COX5B, COX8A, CPA4, CPT1C, CPXM2, CRACD, CRAMP1, CREB3L2, CREB5, CREM, CRISPLD2, CRKL, CRY1, CRY2, CSF3R, CSGALNACT1, CSMD2, CSRP1, CST3, CTDP1, CTIF, CTNNB1, CTPS1, CTSC, CUL4A, CUL7, CWF19L1, CYC1, CYP24A1, CYP2S1, CYTH1, DACH1, DAD1, DAGLB, DBNL, DBT, DCAF1, DCAF17, DCLK1, DCLK3, DCLRE1B, DCPH1, DCTN4, DCTN6, DCUN1D3, DCUN1D4, DDAH1, DDB1, DDX11, DDX19B, DDX21, DDX31, DDX41, DDX55, DENND1A, DENND2A, DENND2B, DENND3, DENND4B, DEPDC1B, DEPDC5, DESI1, DFFA, DGCR8, DGKA, DGKH, DHCR24, DHDDS, DHRSX, DHX29, DHX33, DHX34, DHX35, DHX57, DHX8, DIABLO, DIAPH3, DICER1, DIP2B, DIS3L2, DISC1, DMC1, DMXL2, DNA2, DNAAF5, DNAH14, DNAH8, DNAI2, DNAI3, DNAJC16, DNAJC7, DNHD1, DNMT1, DNMT3A, DNMT3B, DNPH1, DOCK1, DOCK11, DOCK2, DOCK3, DOCK5, DOCK6, DOCK7, DOHH, DONSON, DPAGT1, DPH7, DPP10, DPP3, DRC11, DRC4, DSTYK, DTL, DTNB, DUS2, DUSP16, DUSP22, DUSP3, DUSP9, DYM, DYNC2H1, DYNC2I1, DYRK1A, EARS2, ECSCR, EDC3, EDEM1, EDEM2, EDIL3, EEF1E1, EEF2, EEF2K, EEFSEC, EFCAB11, EFCAB6, EFCAB8, EFEMP1, EFEMP2, EFR3A, EGFL7, EHD2, EIF2AK4, EIF2S2, EIF2S3, EIF3I, EIF4A3, EIF4E3, EIF4G3, ELF4, ELP1, ELP3, EMC1, EMC8, EML1, EML2, EML4, EML5, EML6, EMSY, ENGASE, ENO2, ENOX1, ENOX2, ENPP1, EP400, EPB41L1, EPCAM, EPHA2, EPHA3, EPHA7, EPHB2, EPHB4, EPHB6, EPS15L1, ERAP2, ERBB2, ERBB3, ERC1, ERCC2, ERGIC1, ERI3, ERMARD, ESPL1, ESYT1, ETF1, ETFRF1, ETHE1, ETV6, EVA1C, EVC, EVC2, EXOC2, EXOC4, EXOC6B, EXOC7, EXOSC4, EYA3, FABP6, FADS2, FAF1, FAIM, FAM107B, FAM120B, FAM124A, FAM168B, FAM169A, FAM178B, FAM193A, FAM219B, FAM227A, FAM53A, FANCA, FANCD2, FANCI, FANK1, FAR2, FARP1, FARP2, FARS2, FASN, FASTK, FBL, FBLN1, FBXL13, FBXL16, FBXL2, FBXO10, FBXO24, FBXO33, FBXO34, FBXO42, FBXW8, FBXW9, FCSK, FDXR, FGD1, FGFBP1, FGFR1, FHIP2A, FIBP, FIP1L1, FIS1, FKBP7, FKBP8, FLACC1, FLI1, FLNA, FLOT1, FLOT2, FLVCR1, FMN1, FMN2, FMNL2, FMNL3, FOCAD, FOSL1, FOXK2, FOXO1, FOXO3B, FOXP1, FRAS1, FRYL, FUT8, FXN, FZR1, G6PC3, G6PD, GABARAP, GABPB1, GABRB3, GADD45A, GADD45GIP1, GALNT17, GALNT18, GARIN1A, GARRE1, GART, GAS2L1, GAS7, GASK1A, GATAD2A, GCAT, GCLC, GCSH, GDE1, GDPD5, GFM1, GFM2, GGCX, GINS2, GJA1, GJB5, GK, GK5, GLB1, GLE1, GLI3, GLIS1, GLIS2, GLIS3, GLT1D1, GMDS, GMEB1, GNAI1, GNAQ, GNB1, GNB1L, GNG5, GON4L, GOSR2, GOT2, GPATCH2L, GPATCH3, GPBP1L1, GPC1, GPHRB, GPN1, GPR161, GPR180, GPRC5A, GPS2, GPSM1, GPT2, GPX1, GPX2, GRAMD1A, GRAMD1B, GRB10, GRHL1, GRHPR, GRID2, GRIK5, GRIN2D, GRINA, GRIP1, GRK3, GRK5, GRM4, GRN, GRWD1, GSAP, GSE1, GSK3B, GSTCD, GSTP1, GTF2E2, GTF2I, GTF3C5, GTSE1, GUCY1B1, H1-2, H2AC12, H2AC14, H2AC15, HABP4, HACE1, HACL1, HAGH, HAUS1, HAUS4, HAUS6, HBE1, HBG2, HCLS1, HDAC10, HDAC3, HDAC6, HDDC2, HDGFL2, HDLBP, HEATR5A, HEATR5B, HECW1, HECW2, HELQ, HELZ, HELZ2, HERC4, HGD, HGS, HGSNAT, HIBADH, HIF3A, HILPDA, HINFP, HIP1, HIVEP3, HLCS, HM13, HMCES, HMGN2, HNRNPA1L2, HNRNPA1L3, HNRNPF, HNRNPL, HNRNPM, HOMER2, HOMER3, HOOK1, HOOK2, HPS3, HPS4, HPS5, HS3ST3A1, HS3ST5, HSD17B10, HSD3B7, HSDL2, HSF2BP, HSPA12A, HSPA5, HSPD1, HTT, HUNK, HYCC2, ICA1L, ICAM1, ICMT, IFFO1, IFI30, IFI6, IFITM2, IFITM3, IFNAR2, IFNGR2, IFNLR1, IFT122, IFT46, IGDCC4, IGF2BP3, IGFBP4, IGFBP5, IGSF1, IKZF2, IL12RB2, IL1RN, IL21R, IL4R, IL6R, ILKAP, ILRUN, IMP4, IMPG2, INCENP, ING5, INO80, INO80C, INO80D, INPP4B, INPP5B, INPP5D, INSYN2A, INTS1, INTS15, INTS2, INTS4, INTS6, INTS9, INTU, IP6K2, IPO11, IQCE, IQCK, IRAG2, IRAK1BP1, IRAK2, IRF1, IRF4, IRX2, ITFG2, ITGA5, ITGAX, ITGB4, ITGB5, ITGB6, ITPA, ITPKC, ITPR3, JADE1, JAK2, JPT1, JUP, KANSL2, KAT2A, KATNIP, KBTBD2, KCMF1, KCNH1, KCNK2, KCNMA1, KCNQ5, KCTD16, KCTD20, KCTD3, KDM1A, KDM2A, KDM2B, KDM4A, KDM4B, KDM5B, KDM8, KEAP1, KHDC4, KIAA0232, KIAA0930, KIAA1549, KIAA1549L, KIAA1586, KIF13B, KIF16B, KIF1B, KIF22, KIF2A, KIF4A, KIRREL3, KLF17, KLF6, KLHL20, KLHL21, KLHL29, KLHL8, KLK5, KMT2D, KPNB1, KREMEN1, KRT14, KRT15, KRT16, KRT17, KRT5, KRT6A, KRT8, KSR1, L3MBTL2, L3MBTL4, LAMA3, LAMA5, LAMP1, LAMTOR1, LARGE1, LARP1B, LARP4, LARP4B, LARP7, LBR, LCAT, LCK, LCLAT1, LDAH, LDLR, LETMD1, LFNG, LGALS3BP, LHFPL2, LHPP, LIG1, LILRA5, LILRB3, LIMK1, LIMS1, LIN52, LITAF, LMAN2L, LMBR1, LMBR1L, LMF1, LMF2, LMLN, LMO1, LNX2, LPAR1, LPCAT1, LPIN2, LPXN, LRP11, LRP5, LRP8, LRPPRC, LRR1, LRRC43, LRRC49, LRRC61, LRRIQ1, LRRK1, LSM14A, LTBP2, LTBP3, LYL1, LYN, LYST, MACC1, MAF1, MAGEA3, MAML1, MAML3, MAN2B2, MAOA, MAP2K2, MAP3K1, MAP3K13, MAP3K14, MAP3K2, MAP3K9, MAP4K1, MAPDA, MAPKBP1, MARCHF1, MARCKSL1, MASP1, MAST1, MAST2, MAST3, MATR3, MAX, MBNL3, MBOAT2, MBTPS2, MC1R, MCC, MCM10, MCM3, MCM7, MCOLN2, MCU, MCUB, MDH1, MDH2, MDM4, ME1, MEA1, MED1, MED12L, MED27, MED28, MELK, MESD, MET, METTL5, METTL8, METTL9, MFN2, MFRP, MFSD12, MFSD2A, MFSD8, MGLL, MIA2, MIA3, MICAL2, MICAL3, MICALL1, MIDN, MIER1, MIER2, MINAR1, MINK1, MIPOL1, MLH1, MLH3, MLLT11, MNMIP1, MOB2, MOCOS, MPDZ, MPHOSPH10, MPHOSPH6, MPO, MPP1, MPP3, MPZL1, MR1, MROH1, MRPL38, MRPS12, MRPS24, MRPS5, MRRF, MRTFA, MSH3, MSI2, MSR1, MT1E, MT2A, MTA3, MTCH2, MTCL1, MTERF4, MTF2, MTFR1, MTHFD1, MTHFD1L, MTHFD2L, MTHFS, MTMR7, MTNAP1, MTO1, MTPN, MTR, MTRF1, MVK, MVP, MYB, MYBBP1A, MYBL2, MYCBP2, MYL6, MYLK, MYO10, MYO16, MYO18A, MYO19, MYO1F, MYO1G, MYO5A, MYO6, MYO9B, MYT1L, N4BP1, NAB1, NAGLU, NAGPA, NALCN, NALF1, NARF, NASP, NAT14, NAV1, NAV2, NAXD, NBEA, NBPF10, NCAPG2, NCAPH, NCEH1, NCOA6, NCR1, NDC1, NDE1, NDOR1, NDUFA10, NDUFAF3, NDUFAF6, NDUFB10, NDUFB11, NDUFB2, NDUFS3, NDUFS6, NECTIN1, NECTIN3, NEDD4L, NEDD9, NEK11, NELFA, NELFCD, NEMF, NEMP1, NES, NETO2, NEURL4, NFATC1, NFATC2, NFIB, NFKB1, NFRKB, NFX1, NFXL1, NHSL1, NINL, NIPA1, NIPSNAP3A, NIPSNAP3B, NISCH, NKIRAS2, NLGN4X, NLK, NNMT, NOD1, NOL12, NOM1, NONO, NOP53, NOPCHAP1, NOTCH2, NOTCH3, NOX4, NPHP4, NPLOC4, NPM1, NR1H3, NR2C2, NR2F6, NR3C1, NR5A2, NRF1, NRG1, NRG2, NRIP1, NRIP3, NRL, NRROS, NSD2, NSDHL, NSUN2, NT5C3B, NT5DC3, NTN4, NTRK1, NTRK2, NTRK3, NUCLEOLIN, NUFIP2, NUP107, NUP153, NUP155, NUP160, NUP188, NUP210L, NUP214, NUP35, NUP93, NUP98, NXN, OAT, OBSCN, OCA2, OGA, OGG1, OLFM1, OMA1, ORC1, ORC2, OSBPL10, OSBPL5, OTUD5, OTUD7A, OXR1, P2RX4, PABPC1, PABPC4, PACS1, PAFAH1B2, PAFAH1B3, PAIP2, PAK1, PAK1IP1, PALD1, PALS1, PANX2, PAPPA, PAPPA2, PARD3B, PARL, PARN, PARP2, PARP4, PARP6, PARP8, PARPBP, PARVA, PARVB, PATJ, PATL1, PC, PCBP3, PCCA, PCED1B, PCGF1, PCGF6, PCID2, PCNT, PCNX1, PCNX2, PCOLCE, PCSK5, PCSK6, PCSK7, PCYT1A, PDCD2L, PDE1C, PDE3A, PDE4B, PDE4D, PDE8A, PDE9A, PDGFRA, PDGFRL, PDIA5, PDK3, PDLIM1, PDSS1, PDXDC1, PDXK, PEA15, PECR, PEDS1, PELP1, PER2, PEX6, PFKP, PFN1, PGAP3, PGAP6, PGD, PGPEP1, PGS1, PHACTR1, PHC2, PHEX, PHF12, PHTF1, PI4K2A, PI4K2B, PI4KA, PI4KB, PICK1, PIEZO2, PIF1, PIGB, PIGN, PIGQ, PIGU, PIK3C2B, PIK3C3, PIK3CD, PIK3CG, PILRB, PINK1, PINLYP, PIP4K2A, PIP5K1A, PIP5K1C, PIPOX, PIR, PITPNA, PITPNB, PITRM1, PIWIL4, PKDCC, PKN1, PKNOX1, PLA2G4A, PLAUR, PLCB1, PLCD3, PLCG2, PLCXD1, PLEC, PLEK, PLEKHA4, PLEKHG1, PLEKHM2, PLK1, PLTP, PLXNA1, PLXNA2, PLXNB2, PLXNB3, PLXNC1, PLXND1, PNPO, POC1A, POC5, POFUT3, POLA1, POLA2, POLE, POLE2, POLG2, POLL, POLQ, POLR1B, POLR2A, POLR2G, POLR2J, POLR2J2, POLR3E, POLR3H, POMZP3, POR, PPA1, PPFIA2, PPFIBP2, PPIA, PPIH, PPL, PPM1A, PPM1B, PPM1H, PPP1R13L, PPP1R16B, PPP1R21, PPP2R1A, PPP2R3B, PPP2R5E, PPP3CA, PPP4R3B, PPP6R1, PPP6R3, PRDM10, PRDM11, PRDM15, PRDM2, PRDX3, PRELID2, PREX1, PREX2, PRKAR1A, PRKAR1B, PRKAR2A, PRKCA, PRKCB, PRKCE, PRKCI, PRKCSH, PRKCZ, PRKD3, PRKG2, PRKRIP1, PROSER2, PRPF6, PRR5-ARHGAP8, PRR5L, PRRC2C, PRSS12, PRSS57, PRXL2B, PSAT1, PSD2, PSEN1, PSEN2, PSMA5, PSMB3, PSMB4, PSMB5, PSMC2, PSMD5, PSMD9, PSPH, PTBP3, PTCH1, PTDSS1, PTK2, PTK7, PTP4A2, PTPA, PTPN12, PTPN13, PTPN22, PTPRG, PTPRS, PTPRU, PTRHD1, PUM3, PUS7, PXK, QDPR, QPRT, QRICH1, QRICH2, QSOX1, QSOX2, QTGAL, QTRT2, R3HCC1L, RAB11FIP1, RAB11FIP4, RAB11FIP5, RAB31, RAB34, RAB3GAP2, RAB40C, RAB4A, RAB4B, RAB5IF, RABL2A, RABL2B, RACK1, RAD18, RAD51, RAD51B, RAD51C, RAD54L2, RADIL, RALB, RALGAPA1, RALGAPA2, RALGPS1, RAN, RANBP10, RANBP3, RANGAP1, RAPGEF1, RARB, RASA1, RASA3, RASGRF2, RASGRP1, RASSF2, RASSF3, RASSF8, RBBP7, RBBP8, RBCK1, RBFOX1, RBL1, RBM10, RBM19, RBM26, RBM27, RBM4, RBMS2, RBMS3, RBPMS, RBPMS2, RC3H1, RCAN1, RCC1L, RCL1, RDH11, RECQL4, RECQL5, RELB, RELN, RFC2, RFC4, RFWD3, RFX2, RFX3, RFX8, RGL3, RGS17, RGS20, RHBDD1, RHOC, RHOF, RHPN2, RIF1, RIMS2, RIN2, RIN3, RIPOR1, RMC1, RNF10, RNF114, RNF121, RNF126, RNF13, RNF138, RNF167, RNF169, RNF170, RNF19B, RNF213, RNF217, RNF220, RNF38, RNF4, RNFT2, RNH1, RNLS, RNPEP, RPA2, RPH3AL, RPL10A, RPL13, RPL18A, RPL23A, RPL27A, RPL29, RPL35A, RPL37A, RPL39, RPL5, RPL7A, RPL8, RPLP1, RPLP2, RPS12, RPS15, RPS16, RPS17, RPS19, RPS21, RPS29, RPS4X, RPS5, RPS6, RPS6KB1, RPS6KC1, RPS8, RPTOR, RREB1, RRP12, RRP15, RRP1B, RSBN1L, RSPRY1, RTEL1, RTN3, RTN4IP1, RUFY2, RUNX1, RUSC2, RUVBL2, RXRA, S100A10, S100A16, S100A2, S100A6, S100PBP, S1PR2, SAAL1, SACK1D, SACS, SAE1, SAGE1, SALL4, SAMD3, SAP130, SAR1A, SARS2, SAV1, SBNO2, SCAF11, SCAF8, SCAMP4, SCAP, SCARA3, SCARF1, SCART1, SCIMP, SCMH1, SCN8A, SCRIB, SCRN1, SCUBE2, SDC4, SDF4, SEC13, SEC14L6, SEC22A, SEC22C, SEC23IP, SEC24A, SEL1L3, SEMA4B, SENP2, SENP5, SEPTIN6, SERAC1, SERF2, SERGEF, SERINC1, SERINC2, SERINC3, SERPINB5, SETD2, SETDB1, SETDB2, SF3B1, SFI1, SFMBT1, SFMBT2, SFXN5, SGF29, SGO1, SH2B2, SH2D4A, SH3BGRL3, SH3PXD2A, SH3PXD2B, SH3RF2, SH3RF3, SHANK2, SHC2, SHC3, SHISA9, SHMT1, SHPK, SHROOM4, SHTN1, SIDT2, SIGLEC12, SIL1, SIM1, SIMC1, SIN3A, SIPA1L1, SIPA1L3, SIRT5, SIRT6, SIRT7, SKAP2, SKI, SKOR1, SLAIN1, SLC10A7, SLC12A9, SLC13A3, SLC19A1, SLC1A5, SLC20A2, SLC22A23, SLC22A3, SLC24A3, SLC25A15, SLC25A16, SLC25A17, SLC25A24, SLC25A26, SLC25A36, SLC25A43, SLC25A44, SLC26A11, SLC26A7, SLC27A6, SLC29A2, SLC29A4, SLC30A7, SLC35D4, SLC35E2B, SLC35E4, SLC35F2, SLC36A1, SLC37A3, SLC37A4, SLC38A1, SLC38A10, SLC38A2, SLC38A6, SLC39A11, SLC39A6, SLC39A8, SLC39A9, SLC3A2, SLC43A1, SLC44A1, SLC45A4, SLC47A1, SLC5A6, SLC66A2, SLC7A5, SLC7A6, SLC7A8, SLC8A3, SLC8B1, SLC9A1, SLC9A5, SLC9A7, SLC9A8, SLC9B1, SLC9D1, SLCO3A1, SLCO5A1, SLFN12L, SLIT2, SLIT3, SMAD5, SMAD7, SMARCAL1, SMARCC1, SMARCC2, SMG5, SMG6, SMIM19, SMN1, SMO, SMPD2, SMPD4, SMPDL3B, SMURF1, SMURF2, SMYD3, SMYD4, SMYD5, SNAPC4, SND1, SNED1, SNRPD2, SNRPN, SNTB2, SNTG1, SNU13, SNUPN, SNX11, SNX14, SNX19, SNX2, SNX20, SNX29, SNX4, SOAT1, SORT1, SOX15, SOX5, SP2, SPAG1, SPAG16, SPATA13, SPATA33, SPATA45, SPECC1, SPECC1L, SPG11, SPG7, SPI1, SPOCK1, SPPL2B, SPPL3, SRGAP1, SRGAP2, SRGN, SS18, SS18L1, SSBP2, SSBP3, SSH2, ST6GAL2, ST6GALNAC3, ST8SIA6, STAM, STAMBP, STAMBPL1, STARD10, STARD3NL, STARD9, STIL, STIM1, STK16, STK32C, STK40, STON2, STPG4, STX17, STX1A, STXBP3, STXBP5, STYXL1, SUFU, SUGP1, SUMF1, SUPT3H, SUPV3L1, SUSD6, SVEP1, SYAP1, SYCP2L, SYDE1, SYMPK, SYN3, SYNC, SYNDIG1, SYNGAP1, SYNGR2, SYNJ2, SYT15, SYT16, SYTL3, SYTL5, TADA2A, TAF11, TAF4B, TAF6L, TAFA5, TAMM41, TANC1, TANC2, TANGO6, TARBP1, TASP1, TBC1D22A, TBCD, TBL1X, TBX19, TC2N, TCF25, TCF4, TCOF1, TDG, TDP1, TECPR1, TENM3, TENM4, TENT4A, TENT5A, TENT5B, TERF2IP, TET3, TFCP2, TFEC, TFF1, TFG, TFPI, TG, TGFB1, TGFB1I1, TGFBR1, THADA, THAP4, THBS1, THBS2, THEMIS2, THOP1, THSD4, TIMM10B, TIMP1, TIMP3, TINAGL1, TJAP1, TLE1, TLE3, TLE4, TLR1, TM2D3, TM7SF3, TM9SF4, TMC6, TMC7, TMED2, TMED8, TMEFF1, TMEM132D, TMEM165, TMEM181, TMEM225B, TMEM230, TMEM245, TMEM258, TMEM39A, TMEM39B, TMEM59, TMEM63A, TMEM67, TMEM91, TMOD2, TMOD3, TMTC1, TMX1, TMX4, TNC, TNFRSF11A, TNFRSF21, TNK2, TNPO3, TNS3, TNS4, TOM1L1, TOP3A, TOP3B, TOP6BL, TOX2, TOX3, TP53BP1, TP53I11, TP63, TPR, TPRA1, TPRG1, TPRN, TPST1, TPT1, TPTE2, TPX2, TRAF3, TRAF5, TRAK1, TRAM2, TRAP1, TRAPPC10, TRAPPC11, TRAPPC9, TRERF1, TRHDE, TRIM11, TRIM24, TRIM28, TRIM45, TRIM5, TRIM6, TRIM69, TRIM71, TRIO, TRIP13, TRIP6, TRIQK, TRIR, TRMT2A, TRMT2B, TRMT61B, TRPM4, TRPS1, TRPV1, TRPV2, TRPV3, TSC2, TSEN2, TSLIG3A, TSNARE1, TSPAN14, TSPAN15, TSPAN4, TTC19, TTC27, TTC28, TTC31, TTC33, TTC39C, TTC7A, TTC7B, TTL, TTLL1, TTLL5, TTLL7, TUBB3, TUBB4B, TUBB6, TULP2, TULP4, TWSG1, TYK2, TYW1, U2AF2, UAP1, UBA2, UBA52, UBA7, UBAC1, UBAC2, UBAP2, UBC, UBE2C, UBE2E2, UBE2F, UBE2G1, UBE2L3, UBE2O, UBE3D, UBL7, UBR5, UBR7, UBXN11, UBXN6, UCHL1, UCK2, UFD1, UGGT1, UGP2, UHRF1, UIMC1, ULK4, UNC119B, UNC13D, UNC45A, UNC5B, UNC5D, UNC79, UNK, UQCC1, UROS, USHBP1, USP10, USP31, USP32, USP33, USP34, USP36, USP39, USP43, USP44, USP45, USP50, USP54, USP7, USP8, USP9X, USP9Y, UTP18, UTP20, UTP4, UVRAG, UXS1, VAC14, VANGL1, VAPA, VAPB, VASH2, VASP, VAT1, VAT1L, VAV2, VDAC3, VEGFC, VGLL3, VIPR1, VMP1, VPS11, VPS13B, VPS18, VPS33A, VPS33B, VPS35L, VPS37A, VPS51, VPS53, VPS54, VPS72, VRTN, VSIG10, VWCE, WARS1, WASF2, WASHC2C, WASHC4, WBP2NL, WDPCP, WDR1, WDR27, WDR3, WDR37, WDR4, WDR44, WDR49, WDR59, WDR74, WDR83, WDR83OS, WIPF2, WIPI1, WNK1, WNT5B, WRNIP1, WTAP, WWOX, WWTR1, XAB2, XBP1, XKR6, XKRX, XPO5, XPO6, XPR1, XRCC3, XRRA1, XXYLT1, XYLT1, YEATS2, YIF1A, YIPF1, YLPM1, YPEL1, YPEL2, YTHDF1, YTHDF2, YWHAG, ZBTB11, ZBTB16, ZBTB24, ZBTB46, ZBTB49, ZBTB7C, ZBTB8A, ZC3H13, ZC3H3, ZC3H4, ZC3H7A, ZC3H7B, ZC3HC1, ZCCHC14, ZCCHC2, ZCCHC4, ZCCHC7, ZDHHC11, ZDHHC17, ZDHHC4, ZDHHC5, ZDHHC8, ZFAT, ZFC3H1, ZFHX3, ZFHX4, ZFP62, ZFYVE27, ZFYVE9, ZGRF1, ZKSCAN4, ZMAT3, ZMIZ1, ZMYM1, ZMYM4, ZMYND19, ZNF12, ZNF133, ZNF138, ZNF154, ZNF169, ZNF215, ZNF217, ZNF236, ZNF250, ZNF251, ZNF267, ZNF273, ZNF274, ZNF276, ZNF280D, ZNF292, ZNF3, ZNF343, ZNF358, ZNF362, ZNF367, ZNF398, ZNF407, ZNF418, ZNF420, ZNF423, ZNF432, ZNF451, ZNF470, ZNF483, ZNF487, ZNF512, ZNF521, ZNF524, ZNF536, ZNF544, ZNF559, ZNF568, ZNF581, ZNF585B, ZNF608, ZNF618, ZNF627, ZNF639, ZNF652, ZNF684, ZNF706, ZNF707, ZNF717, ZNF74, ZNF75D, ZNF77, ZNF775, ZNF783, ZNF79, ZNF81, ZNF92, ZNFX1, ZP3, ZRANB1, ZSWIM4, ZSWIM5, ZUP1, ZWILCH, ZXDC, ZYG11A, ZZEF1
